Gene lists read by software from the paper's tables and supplementary files (Rummagene). Names were converted to human gene symbols, whatever the organism studied; row order is not kept.

Genes (92): HBG2, RPL41, LGALS3, COX5B, TENT5C, MYL6, RPS24, HBA2, HBZ, PA2G4, SERF2, OR2W3, AHSP, EIF1AY, HBM, COX6A1, MARCHF2, SNCA, PCMTD1, UBE2B, FTH1, HBA1, RPS12, ALAS2, RPL15, UQCR11, HBB, RPL39, PSMD2, PRDX6, MT-ND4L, TAX1BP1, GYPC, HIGD1A, NSUN3, NCOA4, MIMS2, UBA52, MT-CO1, FTL, GMPR, SLC25A39, OAZ2, DOHH, BNIP3L, MAP1LC3B, GYPB, ORC4, STK11, CHCHD2, FBXO7, RPL21, AURKAIP1, TALDO1, GLUL, GPX1, BPGM, HNRNPK, HBG1, BLVRB, OAZ1, H3-3A, SLC4A1, LAMTOR5, NAA50, HAGH, RIOK3, UBE2F, RPL31, BAG1, AAGAB, SF3B5, MAP2K3, BCL2L1, ADIPOR1, ARRDC2, SLC25A37, BSG, UBB, R3HDM4, CTBP2, SLC14A1, OPA1, YBX3, SELENBP1, CA1, AP2S1, UBE2O, DPM2, PRDX2, ACTR10, UCP2
Column: RMB2-24-e12671-s001.xlsx-TableS3-Unnamed_152

Genes (93): ATG3, RIOK3, UBB, HBM, LGALS3, UBA52, BSG, MCOLN1, HBZ, ERAL1, MKRN1, ODC1, MAP2K3, AHSP, WBP2, SNCA, NDUFA13, PPP1CB, RPS20, HBB, RPS3A, FOXO3, HBG1, CISD2, MFSD2B, RPS14, PA2G4, CDKN2D, NCOA4, COX7A2, USP25, RPS2, GNAS, RNF10, RPL41, YPEL3, CDC34, TBL1XR1, TRIM58, FTL, ISCU, HBA2, TPT1, TERF2IP, GYPC, RPL13, RNF11, EEF2, GUK1, TRIM10, SEC62, MT-CO1, BPGM, PFDN5, VPS29, HK1, PRDX2, FTH1, IFI27, HBA1, ST13, OAZ1, RBX1, FECH, SLC25A37, PHOSPHO1, BCL2L1, HBG2, MPP1, SLC25A39, RPLP1, BLVRB, UBE2H, BNIP3L, MYL6, GLRX5, TAX1BP1, UBE2O, GCLC, CUL4A, ALAS2, OPTN, NOMO2, COX6B1, GSPT1, MT-CO2, SERF2, RLIG1, SELENBP1, SKP1, NEDD8, HEMGN, THRAP3
Column: RMB2-24-e12671-s001.xlsx-TableS3-Unnamed_154

Genes (93): CD59, MIMS2, CCS, BLVRB, TANK, BNIP3L, BCL2L1, SELENBP1, FBXO7, HBM, YBX3, MT-CO3, BAG1, SON, EPB41, PAIP2, MBP, CDKN2D, HBP1, TPT1, BPGM, H2AC25, PRDX2, UBB, SLC4A1, TCP11L2, CISD2, SOD1, C1orf116, FTL, CA1, CMAS, ZC3HAV1, SNCA, MT-ATP6, RPL29, RGCC, ALAS2, RNF10, TLCD4, ADIPOR1, PIM2, ASAH1, RPL30, ST3GAL1, MBNL3, SDE2, DCUN1D1, SEC14L1, MAP1LC3B, RPIA, ACTB, OAZ1, HADHA, HSPA8, EIF1, ATP6V0C, AHSP, UBE2H, GYPC, OSBP2, RPL18A, TPGS2, MAP2K3, TMCC2, STRADB, SLC25A39, RHD, AGO2, SLC25A37, NUDT4, AKAP8L, HBG2, GLRX5, MICAL2, RPS13, HBD, HBA2, RPS14, GFUS, UBA52, MT-CO1, SERF2, EIF3M, GPX1, CALM2, HBB, MXI1, HBA1, PSMF1, EMC3, RMND5A, NCOA4
Column: RMB2-24-e12671-s001.xlsx-TableS3-Unnamed_156

Genes (88): HBG1, RPS15A, TRIM58, CSDE1, GYPA, KRT1, HBA2, MARCHF8, FKBP8, UBA52, IFI27, BCL2L1, LGALS3, YPEL3, YOD1, ALAS2, PHOSPHO1, FIS1, UBB, RSU1, ADIPOR1, HBD, PFDN5, CCNI, TSG101, RNF14, MT-CO1, ELOB, SLC25A37, PIP4K2A, HBG2, RPL13, SMOX, NCOA4, MIMS2, RPL12, BBLN, MARCHF2, SAMD12, RNF5, EIF1AY, PPP1CB, AP2A1, RNF10, TLN2, ENY2, RPS12, NDUFA1, EPB41, WNK1, BNIP3L, ST3GAL1, OAZ1, MKRN1, HBQ1, PABPC1, MT-ATP6, ASH2L, FOXO3, RPLP2, OST4, HBA1, HLA-A, RPL13A, RPS7, HBM, SAT1, RPL6, SLC4A1, SERF2, BPGM, YBX3, COX6B1, MT-ND1, FBXO9, RPS5, GUK1, RPL30, RPL21, ISCU, HBB, GPX1, BABAM1, RPS27, TERF2IP, PSMD1, WBP2, MT-CO3
Column: RMB2-24-e12671-s001.xlsx-TableS3-Unnamed_158

Genes (94): MT-ND2, FKBP8, MAT2B, TLCD4, KRT1, RPS14, MPP1, GUK1, SUGP2, EHBP1L1, DCUN1D1, SLC4A1, SERF2, PPP2R5B, AKAP8L, COX6A1, HBG2, TMCC2, FBXO9, MT-CO1, DPCD, BAG1, ITM2B, CREG1, PRDX2, ISCU, RAD23A, FTL, UCP2, COX7A2, CA1, GNAS, GABARAP, VTI1B, GABARAPL2, GYPC, SLC25A37, MKRN1, CDKN2D, HBA1, RPS12, PAIP2, OAZ1, HBB, LGALS3, TENT5C, UBB, PSAP, HBM, EPB41, AHSP, BSG, WNK1, USP10, FECH, SLC25A38, CA2, NDUFA13, ATP6V1D, HBQ1, ZMAT2, CTSB, DDB1, RPS7, HBA2, ACSL6, CSDE1, HBG1, OAT, RPL31, PABPC1, IFIT1B, POLL, TANK, SNCA, RPS2, PIK3R2, FAU, TPT1, DCAF12, MICAL2, BNIP3L, WBP2, YBX3, GLUL, NUDT4, HNRNPK, HERC1, C11orf58, PPP6R1, RNF10, RPL21, PNRC1, ADD1
Column: RMB2-24-e12671-s001.xlsx-TableS3-Unnamed_160

Genes (91): SH3BGRL, PHOSPHO1, RNF11, SERF2, SLC25A39, MED4, VCF2, HBD, GYPC, HBA2, TRIM58, CDKN2D, FURIN, TUBB2A, HBA1, RPL36, YBX1, SNCA, FECH, UBE2F, ATP6V1G1, HBB, BPGM, FKBP8, MARK3, EIF1AY, AHSP, UBB, MARCHF8, HBG1, MYL4, VCF1, ANP32B, SLC25A37, UBE2D2, BSG, PCBP2, FTH1, MIMS2, RPL29, HBQ1, RPS25, NCOA4, R3HDM4, TPT1, ARL6IP1, MPP1, ALAS2, RPL35A, BLVRB, SAMD12, RPL35, OAZ1, TMCC2, HDGF, RPL11, SLC4A1, MXI1, HEMGN, ATP6V0C, PRDX1, PRDX6, UQCR10, BCL2L1, ADIPOR1, RCOR3, COX20, RPS27A, FTL, SRRD, NDUFB2, CHMP3, SIAH2, YPEL3, RPS12, HBG2, C11orf71, EPB41, KPNA1, NPRL3, GSPT1, MKRN1, ATP5F1E, EIF2AK1, WIPI2, HAGH, BNIP3L, FBXO7, RPS11, PINK1, RBX1
Column: RMB2-24-e12671-s001.xlsx-TableS3-Unnamed_162

Genes (84): MARK3, GYPC, SAMD12, HOOK1, RPL35A, GPR85, PCDH18, SENP3, R3HDM4, TRIM58, IGF2R, EPB41, HBG1, PSMD1, UBE2F, UQCR10, HBQ1, ANP32B, COX20, RPL11, PTP4A2, RPS27A, RCOR3, SLC25A37, RPL29, HBG2, DNMT1, FBXO7, FECH, SRRD, EIF2AK1, BTN2A2, FGGY, BCL2L1, BNIP3L, RPS11, ATP5F1E, BPGM, HBA1, KPNA1, SUPT6H, MKRN1, PRRG3, HBA2, PRDX1, SLC25A39, MT-CO1, BLVRB, SRGAP1, GSPT1, AHSP, ALAS2, OAZ1, RPS12, PRDX6, MPP1, HAGH, SLC4A1, ILDR2, MYL4, FTL, TUBB2A, VCF1, NCOA4, U2AF1, C11orf71, RABGAP1, TPT1, RPS25, VCF2, ADIPOR1, RBM14, RPL36, CDKN2D, UBB, BSG, MXI1, RPL35, TRIQK, HBD, HBB, EIF1AY, SNCA, YBX1
Column: RMB2-24-e12671-s001.xlsx-TableS3-Unnamed_164

Genes (89): AHSP, RPL21, PSMB7, OPTN, UBXN1, SELENBP1, MT-ATP6, HBG2, GYPC, FAM20B, FBXO9, COX7A2, GSPT1, SLC25A37, SLC25A39, ATG9A, BLVRB, YIPF4, BCL2L1, MAP2K3, NCOA4, RIOK3, ST3GAL1, ANXA7, CSDE1, RANBP10, ATOSB, MT-CO1, BTF3, SNCA, BSG, HBZ, VPS28, FTL, HBA2, FTH1, CDKN2D, RPL5, PSME2, TPT1, UBB, SLC4A1, CMAS, UBA52, GPX1, MARCHF8, FOXO3, MT-CYB, PRDX1, DMTN, RNF10, NUDT4, ITM2B, RPS11, UROD, LGALS3, MXI1, CARD8, ALAS2, KDELR2, EIF1, GRAP2, NABP2, ADIPOR1, MIMS2, HBG1, UCP2, HBM, WASF2, FKBP8, EPB41, ZC3HAV1, RPL41, BNIP3L, TALDO1, HBD, ZNF585A, RPS28, FIS1, STRADB, HBA1, MT-ND1, PIP4K2A, MIA2, NDUFA6, HNRNPK, NDUFA13, HBB, EPB42
Column: RMB2-24-e12671-s001.xlsx-TableS3-Unnamed_166

Genes (92): SLC25A37, PQBP1, TFDP1, FBXO7, BROX, REXO2, ANP32B, GUCD1, GUK1, NDUFA1, RPS11, DNAJA4, STOM, HBG1, DCAF11, HBA1, BNIP3L, TOMM5, GYPC, ATP5MF, RNF10, CHCHD2, TRIM23, BLVRB, SERF2, C9orf78, C6orf62, ALAS2, HBA2, B2M, UBE2B, DDB1, FTL, TENT5C, RPS18, ADIPOR1, SLC4A1, HAGH, CISD2, YBX3, SELENBP1, EPB41, EIF2AK1, PRDX2, HBG2, GYPA, NAPA, HBM, NCOA4, GLUL, MT-CO1, UBE2O, UBE2F, PHF8, AHSP, CTSB, BAG6, UBB, MT-ND1, RPS10, UBA52, RPS12, BPGM, EID1, MKRN1, BZW2, SEC62, SMOX, ACP1, PIGQ, OAZ1, H3-3A, MICAL2, TAX1BP1, LYL1, PSMF1, RPL21, DDI2, HBB, HEMGN, FTH1, COX6A1, ATP5MG, PCGF5, CDC34, SLC25A39, BSG, FKBP8, SMIM1, GABARAP, ATP6V1E1, GABARAPL2
Column: RMB2-24-e12671-s001.xlsx-TableS3-Unnamed_168

Genes (88): ANK1, MT-CO3, HBA1, FTL, GPX1, BSG, BCAM, PSMD1, MT-CO1, MT-ND4, GABARAPL2, TIMM17B, MARCHF6, PTPRG, RPS12, HCFC1, PIP4K2A, GUCD1, FOXO3, DDB1, LRP6, SENP3, PTP4A2, CRBN, UBB, RBX1, LCP1, HBM, AHSP, BPGM, BNIP3L, TRIM13, UBE2H, AP2S1, YIPF4, CD33, WASHC2C, SLC25A37, BLVRB, SLC12A2, UROD, TFR2, RNF123, C1D, KIDINS220, IFIT1B, MICAL2, SELENBP1, MT-ND3, ZBED5, EIF2AK1, SLC25A39, EIF1AY, ARFGEF3, RNF10, TAF15, IGF2R, BEX4, OAZ1, HBA2, MT-ND5, GUK1, CASR, PRDX2, HBB, HBG1, GABRE, UBE2O, SLC35G5, CTLA4, FBXO9, GPR85, AREL1, GLRX5, ALAS2, HBG2, RABGAP1, SMOX, SORBS2, EP300, MKRN1, SAMD12, SPATA2, PRRG3, STARD9, MT-ND4L, SRGAP1, SLC4A1
Column: RMB2-24-e12671-s001.xlsx-TableS3-Unnamed_170

Genes (89): IFIT1B, MYL4, LYL1, UROD, AFF1, ALAS2, MT-CO3, GABARAPL2, MPP1, EIF2AK1, AP2S1, OAZ1, PRDX2, RBM38, HBG1, PAPOLA, ZNHIT1, SLC25A39, AHSP, PIP4K2A, ROMO1, KXD1, SMG7, BLVRB, RPL18A, GLRX5, RPS26, UQCR11, FKBP8, PFDN5, ETFDH, HBB, HBM, UBA52, COX6B1, FTL, HBG2, UBE2B, SNCA, HBZ, MT-CO1, SLC25A37, POLR1D, MKRN1, DDB1, EP300, CISD2, BSG, RPL30, GPX1, RBX1, PA2G4, MIMS2, TPT1, HBA1, FLCN, BCL2L1, C1D, RNF123, RNF10, TFDP2, UBE2H, MYL6, SLC4A1, TIMM17B, FECH, SELENBP1, TFR2, BEX4, ZC3HAV1, BPGM, OPTN, BNIP3L, COX7A2, PSAP, EIF1AY, TAF7, UBB, BCAM, WDR83OS, EIF5, MT-ND4L, HBA2, ISCA1, STRADB, SDHA, HCFC1, MT-CYB, SEC62
Column: RMB2-24-e12671-s001.xlsx-TableS3-Unnamed_172

Genes (84): NFIA, HBG1, SLC25A37, OST4, HBD, NCOA4, RC3H1, NACA, HBM, RNPEPL1, METTL9, SNX3, PABPC1, OAZ1, SIAH2, SYNGR2, SNCA, MAF1, RPS12, NSUN3, HBB, HUWE1, ALAS2, GNAS, RPL13A, DPM2, SLC14A1, HECTD4, USP12, RPL34, MBNL3, UBB, MIMS2, RPS15, FECH, ST13, DMTN, EPB41, FTL, HBA1, HDGF, OGN, RPL6, AP2M1, R3HDM4, FBXO7, SLC4A1, SLC25A39, GDE1, GPKOW, RNF145, SERF2, ADIPOR1, HBA2, MT-CO1, RPL35A, FKBP8, IQSEC1, RBM38, GUK1, RPL37A, FAM89B, LPIN2, ARHGEF12, RPL9, HBG2, CYSTM1, LGALS9, PSMD1, YBX3, UBA52, GABARAPL2, EIF3B, GPX1, TENT5C, RPL21, PRDX5, HBE1, RPS27A, ATP5F1E, CNOT6, MKRN1, CCNI, SAMD12
Column: RMB2-24-e12671-s001.xlsx-TableS3-Unnamed_174

Genes (93): RPS17, SOX6, GYPC, RIOK3, BNIP3L, HBG1, GABARAPL2, TSPAN5, ADIPOR1, PDCL, PITHD1, PLCL2, UBAC1, UQCRB, OR2W3, MT-CO1, FKBP8, PABPC1, TMCC2, UBE2O, THOC7, CCRL2, SMOX, WASF2, UBB, YPEL3, SLC25A37, RPS11, RPLP2, RPL21, AHSP, ALAS2, MAP1LC3B, GATA1, MXI1, FTL, RNF103, OAZ1, TPT1, HBM, TFDP2, HBB, CLK3, GABARAP, DCAF6, SOD1, RAD23A, SERF2, STRADB, SELENBP1, MIMS2, MPP1, HBA1, YIPF6, MT-CO3, GYPB, EMC3, HBZ, SMIM1, RPS29, ATP5F1E, CCNDBP1, PIM1, FIS1, CHURC1, ZMAT2, RBX1, TLN1, ATP6V1A, GLRX5, ANKH, KRT1, PTK2B, WDR81, HBQ1, KANK2, C22orf39, SLC25A39, MT-CYB, UBA52, COPS2, ITM2B, RPL30, ELOB, COX6B1, MT-ND2, MAP2K3, HBG2, LYL1, UQCR11, TENT5C, EIF1AY, HBA2
Column: RMB2-24-e12671-s001.xlsx-TableS3-Unnamed_176

Genes (65): CCDC39, HBD, HBB, CROCC, IDE, SNX27, HBM, RPS27, PDZD2, RPLP1, RPL18A, OAZ1, HBG2, SMOX, CTLA4, IGF2R, NBEAL1, WDTC1, RPL12, MED22, INMT, SAMD12, ZNF347, LRP6, RPL37A, NGLY1, UBB, SERF2, HBG1, CAMK2D, SRGAP1, FTL, ADA2, SPATA2, MZT2B, HBA2, EIF1AY, RABGAP1, IL2RB, ZNF268, RPL21, MARCHF6, UBA52, CRLF2, SENP3, HBA1, RPL31, CA1, RNF168, HBZ, RPL36A, RPL36A-HNRNPH2, ANKRD49, PTP4A2, POU5F1, TRIM13, AHSP, SLC25A37, GPR85, PSMD1, TRANK1, SLC22A4, TSPYL2, RPS24, PRRG3
Column: RMB2-24-e12671-s001.xlsx-TableS3-Unnamed_178

Genes (83): HBG1, MT-ND2, MT-ATP8, NAPA, YBX3, HBA2, MRC2, NCOA4, CCNI, MT-CO3, MT-ATP6, SENP3, PABPC1, SRP9, FBXO9, LPIN2, CASC3, MT-CO1, ALAS2, GYPC, UBB, KLHL24, HBG2, ETFB, OAZ1, PRRG3, MT-ND1, FKBP8, CDKN2D, SLC4A1, MKRN1, HBA1, AK1, FBXO7, TSPO2, MT-ND4L, TMT1A, SLC7A5, SEC62, BSG, TMEM200B, ATOSB, KLHDC2, HDGF, SIAH2, RNF10, AP2M1, IGF2R, METTL2A, MGST3, ARL4A, MYL6, MT-CO2, GSPT1, SAMD12, SRSF8, AHSP, PINK1, GPX1, TRIP12, BCL2L1, MAP2K3, PSMD1, BPGM, RAD21, SLC25A37, SRGAP1, GABARAP, HBB, UBE2H, UBE2O, BLVRB, SMOX, MYL4, GNAS, GYPB, HECTD4, WNK1, ZBTB7A, PTP4A2, BNIP3L, TNRC6B, HBM
Column: RMB2-24-e12671-s001.xlsx-TableS3-Unnamed_180

Genes (92): SLC25A39, MIMS2, MYL4, BSG, GPX1, SH3BGRL, SLC4A1, HBG2, OAZ1, TESC, SKP1, EPB41, SOD1, TCP11L2, GYPA, RNF10, SLC25A38, UCP2, ADIPOR1, SDCBP, MPP1, SELENBP1, RWDD3, RER1, FBXO9, ISCU, FTL, SNCA, HBB, TMBIM6, TENT5C, HBA2, COPE, TNPO1, SLC25A37, RPLP2, BPGM, HBG1, MAP1LC3B, TMCC2, PRDX2, HBD, RPS25, WNK1, UBB, AHSP, RBX1, MYL6, RNF14, HBQ1, VPS28, DCAF12, TPT1, UBE2F, MAN2A2, UBE2H, FBXO7, EPB42, RFESD, FTH1, SEC62, FECH, BNIP3L, HBA1, PITHD1, SERF2, IFIT1B, NDUFB1, BLVRB, PIP4K2A, DAD1, GLRX5, SH3BGRL3, RBM38, GABARAP, GUK1, CA1, ALAS2, RNF123, UQCRH, RPL21, NCOA4, ELOB, GYPC, MKRN1, YBX3, CTSB, TERF2IP, UROD, TMEM9B, UBA52, HBM
Column: RMB2-24-e12671-s001.xlsx-TableS3-Unnamed_182

Genes (96): CAMKMT, SLC25A37, FAU, HBA2, ASB8, BIRC2, TCEA1, PRDX6, CA1, TENT5C, TALDO1, RPS12, COX7B, RNF10, GABARAP, RPL32, GYPC, OPA1, CDC42, NDUFA13, ACTB, EPB41, RPL30, BPGM, HBM, PRDX2, EPB42, MPP1, RPLP2, POLL, CISD2, FKBP8, COX7A2, UBE2B, HBB, BCL2L1, YBX3, TAX1BP1, HBG1, RNF14, GMPR, FBXO7, HBA1, CCNDBP1, TERF2IP, PNPLA2, GUK1, ATG3, FIS1, MARCHF2, UBE2O, UBA52, SERF2, WDR83OS, PCMTD1, CALCOCO2, HBG2, SRP14, FECH, BLVRB, WNK1, AHSP, BNIP3L, SNCA, DDX3X, MBD5, GPX1, SLC4A1, BSG, MFSD2B, MYL6, BAG1, RPL23, SLC14A1, RPL41, CTSB, POLR1D, R3HDM4, SEC62, UBB, GABARAPL2, THOC7, STRADB, CDKL1, SSR4, MIMS2, MRFAP1, H3-3A, OAZ1, TXN, GYPA, INO80C, EIF4A2, OAZ2, HBD, RPS5
Column: RMB2-24-e12671-s001.xlsx-TableS3-Unnamed_184

Genes (93): SH3BGRL3, HBA1, C9orf78, ELOF1, SELENBP1, TALDO1, TPT1, MYL6, BSG, GLUL, TKT, ATP5MG, YBX3, SOD2, AHSP, SNCA, RPL31, SLC4A1, RAB7A, HBA2, MT-ND2, RPL21, PA2G4, ALAS2, COPS3, FECH, RPS12, SLC25A39, DESI1, BTF3, MIMS2, BPGM, ASCC2, COX6B1, SVBP, SERF2, UQCRB, OPTN, HBM, MICAL2, HBB, RPLP1, DMTN, UQCR11, RPS17, NAP1L4, ADIPOR1, RNF10, UBXN6, GFUS, ELOB, SLC22A4, GYPC, OAZ1, HBQ1, WASF2, NCOA4, KAT2B, RPL6, SIK3, FTH1, FKBP8, UBA52, ATP6V0C, ATP5ME, MT-CO1, EIF1, BNIP3L, UBL5, TSPAN5, RALBP1, CCT8, CA1, R3HDM4, SLC25A37, ATP5MF, MPP1, CASC3, UBB, RAD23A, BLVRB, HBD, GABARAPL2, WDR45, ODC1, RIOK3, GYPA, DNAJB2, GUK1, TMEM59, NFKBIB, ARPC3, FTL
Column: RMB2-24-e12671-s001.xlsx-TableS3-Unnamed_186

Genes (89): HUWE1, AGO2, DHX29, RANBP10, HDGF, HBG1, PIM1, RPS12, MIMS2, OAT, YOD1, MBNL3, STK11, OAZ1, RPL31, MXI1, FBXO7, GLUL, TIMM17B, ELOB, COX7C, PTP4A2, VTI1B, FTL, SERF2, SLC4A1, ATP6V0C, SLC25A39, USP4, B2M, HBD, UBA52, CLK3, AHSP, OPTN, EIF1, SELENOK, TENT5C, HBB, VCF1, HEMGN, BCL2L1, UBE2O, MRPL23, MT-ND1, BNIP3L, HBG2, ANP32B, SH3BGRL3, BSG, MYL6, SEC62, GYPC, PA2G4, HBA2, BAG6, RPL21, KLF3, TOP1, BPGM, ALAS2, UBB, FEM1B, GOLGA4, GLRX5, PPP1CB, MOSPD1, DPCD, SLC25A37, SNCA, RPLP2, ISCA1, HBA1, C9orf78, FKBP8, CAPNS1, CA1, MT-ND2, SNX3, BRWD3, RPL18A, HNRNPA2B1, GSPT1, ST13, MT-CO1, SAMD12, PSMD1, PRDX2, BLVRB
Column: RMB2-24-e12671-s001.xlsx-TableS3-Unnamed_188

Genes (96): USP4, RPL21, HBD, TRIM58, GPR146, FBXO7, TPGS2, MT-ATP6, PFDN5, RNF10, SLC25A39, HBA2, RPLP2, TPT1, RPL19, OAZ1, PRDX2, RPL30, UBA52, CA1, AHSP, HBM, RPL27, UBE2O, DCK, GYPB, UBXN6, MARCHF8, RPL28, NCOA4, CMPK1, MYL6, YBX3, NMT1, RPL12, BNIP3L, REXO2, TNRC6B, SLC4A1, HBB, TRIP12, CMAS, TFDP1, BLVRB, VPS28, GLRX5, EIF2AK1, ABCB10, RAD23A, PSMF1, SNCA, HBA1, EPB41, FKBP8, RPS10, MT-ATP8, RPS12, FTL, GUK1, UBE2D3, TLCD4, SELENBP1, RPL32, RAB10, IFRD2, RPL41, HAGH, SLC25A37, BSG, EIF3K, RBM38, FTH1, ADIPOR1, UQCR11, UBB, DCAF12, TET2, SLC6A9, EPB42, CCNI, TALDO1, MKRN1, RPL38, GSPT1, CHCHD2, GYPC, TMA7, HECTD4, CREG1, GABARAPL2, COX7B, SERF2, RPS15, UHMK1, PCNP, TCP11L2
Column: RMB2-24-e12671-s001.xlsx-TableS3-Unnamed_190

Genes (92): RPL41, SELENBP1, RPL19, NDUFB7, RPL21, FTL, ZNHIT1, PAIP2, MAP1LC3B, PPOX, UBE2H, AHSP, UBL5, CMAS, RRAGB, FECH, ALAS2, SLC25A37, COX6C, ANAPC11, HBB, MTIF3, GABARAPL2, FBXO9, GLRX5, PRDX2, RPS24, SLC4A1, SNCA, EPB41, HBA2, MYL6, PSMF1, H3-3A, UBB, FOXO3, RPL27A, BCL2L1, OST4, BNIP3L, UBA52, RIOK3, UBL7, FTH1, GPX1, DCXR, HBD, HSPB1, MYL4, IFIT1B, TPT1, RPLP1, MT-ND1, GLUL, RPS25, UQCR11, ANAPC16, RPL18, SERF2, BPGM, OAZ1, BLVRB, HBM, OAZ2, GMPR, FKBP8, RPS12, WNK1, PFDN5, ATP5PF, TRAK2, RPS10, HBG1, HBG2, METTL9, GYPE, NCOA4, YBX3, RPS7, BSG, HK1, GUK1, RPL7, SEC14L1, SLC25A39, GYPB, RHBDD1, BROX, SPSB3, HBA1, B2M, RBM38
Column: RMB2-24-e12671-s001.xlsx-TableS3-Unnamed_192

Genes (92): H1-2, DYRK1A, EPB42, RPIA, CA1, DDX6, UBB, RPL36A, HBA1, GMPR, GABARAPL1, OSBP2, TRIM58, BLVRB, FKBP8, SNRPD2, CCNI, NCOA4, RPL21, HBM, EPB41, GABARAPL2, FTL, FECH, TMEM245, BPGM, LGALS3, MPP1, PRDX2, RRAGA, HBA2, PPM1A, TKT, MED16, ORMDL3, GCLC, ANKRD9, RPS15, MARF1, POLR2I, HERC1, ATP7A, YPEL2, TLCD4, SLC4A1, GSPT1, SEC62, SLC25A37, HBZ, ATP5MK, CDC42, HBB, OXSR1, FOXO3, MICAL2, HBD, ALAS2, RAP1GAP, TESC, SNCA, SPTB, ZDHHC3, OAZ1, YBX3, FGFR1OP2, MT-ND4L, GLRX5, SLC25A39, PITHD1, RPS26, GUK1, RO60, FLCN, SLC14A1, RPL26, GABARAP, CLTC, AGO2, WASF2, CCNDBP1, ARHGEF12, ATOSB, RPS25, HSD17B10, MARCHF8, WNK1, UQCR10, FBXO34, FBXO7, BSG, AHSP, NFIX
Column: RMB2-24-e12671-s001.xlsx-TableS3-Unnamed_194

Genes (91): GPX1, HBG1, CSDE1, SLC4A1, SLC25A39, MXI1, OSBP2, HBM, GYPC, GABARAPL2, VCF1, PABPC1, AHSP, YBX3, SERF2, OPA1, CA1, BPGM, UBE2B, AKIRIN1, MT-CYB, RPL41, SLC14A1, RPLP2, MYL4, MYL6, BNIP3L, HBA1, MIMS2, ADIPOR1, SLC25A37, TRIP12, FLCN, HBA2, RAD23A, WNK1, PCGF5, GUK1, UBB, MT-CO1, ACTR10, GDE1, PFDN5, RPL38, OAZ1, FTH1, EEF2, EIF2AK1, MAP2K3, RNF10, MKRN1, ETFB, HBQ1, HBG2, FTL, HAGH, GYPB, RPS27, GABARAP, PRDX2, PINK1, NDUFA1, UBA52, ALAS2, AP2M1, RPLP1, NCOA4, CASC3, UBE2O, GPX4, RBM38, RPS12, NAPA, SELENOK, BLVRB, BAG1, COX6B1, HBB, YPEL3, HEMGN, RPS14, ISCU, SNCA, RPS24, RPL21, CCNI, BTF3, USP12, FKBP8, GLRX5, TPT1
Column: RMB2-24-e12671-s001.xlsx-TableS3-Unnamed_196

Genes (78): GYPB, SERF2, SNCA, GRIN2B, CCNI, PHLDB1, PCGF5, HBG2, CYP3A5, ALS2, SRGAP1, KLHL3, SLC4A1, RABGAP1, GPX1, IGF2R, HBB, AHSP, MARCHF6, COX11, SREK1, PSMD1, MIMS2, IRAK1BP1, CDH23, DMXL2, TPT1, PTP4A2, HBA1, NAPA, WNK1, SLAMF7, ALAS2, MT-CO1, CSDE1, SPATA2, SLC28A3, HBG1, ZNF347, ETFB, SLC25A37, BNIP3L, GUK1, PRRG3, GYPC, SLC3A1, TRNAU1AP, UBB, RNF10, HBA2, MYL6, FTH1, AR, RPS27, SAMD12, KDM5B, RPS12, ISCU, OAZ1, HBM, FTL, COX6B1, YBX3, UBA52, GABARAP, OR10Z1, SRPRB, ILDR2, CA1, RSPRY1, MT-ND4L, SENP3, RNF217, BAG1, MT-ND4, SPACA6, RPL21, TIGD7
Column: RMB2-24-e12671-s001.xlsx-TableS3-Unnamed_198

Genes (91): OAZ1, BCL2L1, CCNI, BLVRB, GABARAPL2, AKAP9, LAMTOR5, FTL, ASAP1, MXI1, RNF10, HBG2, RPS14, SH3BGRL, GYPB, EPB41, SNCA, FUNDC2, TARS1, ZER1, BAG1, MT-CO3, EEF1A1, FURIN, TESC, RIOK3, AHSP, HBA2, GFUS, ALAS2, STRADB, GSPT1, CPEB4, EMC3, HBA1, SLC25A37, MT-ND6, RGS10, UBB, DYNLL1, OST4, USP19, STMP1, PTPRF, RSRC1, NCOA4, SLC25A39, SERF2, RPLP1, TMA7, HBB, TMEM183A, RPL10A, RPS7, UQCR11, TUBB2A, HBM, ARHGEF12, UQCRH, RPL21, POLR1D, PABPC1, YBX3, MBNL3, ANK1, SELENBP1, TPT1, RPL7, SHARPIN, ADIPOR1, HBQ1, GYPC, SLC4A1, PCM1, DCP1A, RPL41, GYPA, FTH1, BNIP3L, MT-CO1, HBG1, NDUFA2, RPS12, RPL32, FKBP8, C22orf39, WBP2, WASHC2C, RPS8, AK1, UBA52
Column: RMB2-24-e12671-s001.xlsx-TableS3-Unnamed_200

Genes (92): RPL7, GPX1, EMC3, SLC4A1, SERF2, SAT1, CTSB, FTL, SMIM24, FBXO7, MAP1LC3B, UBB, HBA2, HBA1, RPLP2, EIF4G2, GUK1, MPP1, RGS10, YBX1, EIF1B, UQCRQ, UBA52, SPSB3, SNCA, MYL6, KDM4B, GABARAP, SLFN14, SLC25A37, LAMTOR5, RPL41, HBQ1, HBG2, HBB, HIGD1A, ALAS2, TRIM58, MAPKAP1, GCDH, TERF2IP, PSMF1, YBX3, OAZ1, UBE2B, H3-3A, SMARCE1, MYL4, PSMB6, TSPO2, MARCHF8, WNK1, HBG1, GYPC, PPP1CB, ELOB, LPIN2, PABPC1, NCOA4, TESC, CDC34, RPL29, PPP6R1, GLRX5, HEMGN, OAZ2, CDC27, CSDE1, AHSP, DCAF12, PDZK1IP1, MKRN1, BNIP3L, RNF10, LGALS3, RAB5B, HBM, BSG, SLC48A1, SEC62, RPL32, USP32, BLVRB, SLC25A39, ADIPOR1, RPL21, HSD17B11, FKBP8, RIOK3, MIEN1, BPGM, RPL30
Column: RMB2-24-e12671-s001.xlsx-TableS3-Unnamed_202

Genes (94): RPS25, RPLP1, CIZ1, WDR45, EIF3H, HBA2, MT-CO1, FECH, SLC2A1, MXI1, HBA1, EIF1B, GLUL, GYPC, TUFM, ELOB, BSG, AHSP, PABPC1, FAU, MYL4, GPX1, AP2S1, FTL, UQCR11, RPL30, RAP1GAP, ATP6V0C, EEF2, UBB, TNIP1, SAR1B, HBQ1, RFESD, BPGM, SLC4A1, YPEL5, HPS1, GLRX5, SLC3A2, USP4, CNBP, OAZ1, UBL5, TPT1, CHPT1, DCTN2, MYL12B, CDKN2D, PRDX6, HBG2, MIMS2, GYPB, GABARAPL2, ABCB10, IRF3, ERFE, RAB2B, NAPA, FKBP8, HBG1, ADIPOR1, NPL, TCP11L2, RPS16, ATP5MG, ANP32B, OPTN, SELENBP1, GSK3A, BLVRB, PAIP2, YBX3, SNCA, HBM, KCTD5, SERF2, GUK1, MAP2K3, RHD, GNAS, SLC25A39, GFOD2, UBA52, SEC62, SLC25A37, PSAP, HDLBP, MT-CO3, RPL32, ALAS2, HBB, H4C3, UQCR10
Column: RMB2-24-e12671-s001.xlsx-TableS3-Unnamed_204

Genes (92): MKRN1, ATP5MF, CA1, OAZ1, FKBP8, GNAS, HBG2, ALAS2, EIF1, NAPA, YBX3, RPS18, PA2G4, SLC25A39, AHSP, FDFT1, SLC25A37, TFDP2, PFDN5, HBM, GPX1, DDX6, FTH1, RAC1, BLVRB, PAIP2, RPS15, EMC3, UBB, FTL, TNS1, DCUN1D1, EIF5, PRDX6, GYPC, TRAK2, MYL6, NDUFA7, RPL32, SH3BGRL3, SNX3, RPL39, CCNI, LGALS3, GYPB, RPL23, TSG101, UBA52, MXI1, EIF3C, SERF2, HBG1, BNIP3L, CTSB, OST4, GUK1, ST13, RIOK3, HEMGN, SELENBP1, HAGH, RNF10, MOSPD1, TRIM58, FECH, UQCR11, PLCL2, PITHD1, HBA2, TENT5C, HBS1L, FBXO9, RPL9, ACTR1A, UBE2V1, RPL41, ISCU, STXBP2, MIMS2, PPP1CB, GABARAPL2, SLC4A1, RBX1, HBB, UBE2B, THOC7, SLC14A1, EPB41, HBD, COX6B1, HBA1, SNCA
Column: RMB2-24-e12671-s001.xlsx-TableS3-Unnamed_206

Genes (95): TMEM245, ETFA, HBG2, LGALS3, GUK1, CMAS, BRK1, ZMAT2, VRK3, HBM, BLVRB, STX18, MT-CO1, BNIP3L, PSMB6, NSMCE2, FKBP8, EIF2AK1, EIF4G1, CTSB, HBG1, PFN1, FBXO9, BLOC1S2, TERF2IP, IFIT1B, SLC22A4, YIPF6, HBD, GNAS, MRFAP1, SKP1, VPS51, RPS24, TPT1, CCDC167, CTBP1, ELOB, PRDX2, HBA2, ADIPOR1, YBX3, NDUFA11, MT2A, UBA52, MARCHF8, SLC25A37, RPL21, OAZ1, LYL1, RPS11, GABARAP, OPTN, TXN, AHSP, SLC4A1, IDS, FTH1, OST4, CSGALNACT2, UBB, ALAS2, BTF3, DCAF12, SLC25A39, FTL, BPGM, DYNLL1, GYPA, ISCU, RPS18, HBB, RPL41, SNCA, SEC62, CNBP, KRT1, C19orf53, JUND, RPS12, CCNI, RPL31, ITGB1, SLC14A1, NCOA4, DERL1, RPS10, GLRX5, HBA1, POLR1D, ARL4A, MYL12A, PHOSPHO1, MYL6, SNX3
Column: RMB2-24-e12671-s001.xlsx-TableS3-Unnamed_208

Genes (94): SELENBP1, GABARAP, HBM, UBB, PRDX1, TRIM58, BSG, HAGH, FBXO9, SLC25A39, GUK1, TALDO1, MKRN1, TAX1BP1, FKBP8, FIS1, EPB41, MPP1, XRN1, ALAS2, NEK7, H2AJ, COX7C, HBA1, SLC4A1, BIRC2, NDUFA2, GYPB, UBE2H, GLRX5, FECH, NCOA4, DYNLL1, CHMP3, ACTB, WBP2, SOD1, BNIP3L, C11orf58, HBA2, FTH1, HBD, MIMS2, MAP4K5, CCNDBP1, ISCA1, COPS3, UBE2V1, C9orf78, YBX1, RPL13A, CALM3, OAZ1, BCL2L1, FBXO7, AHSP, GABARAPL2, ZNHIT1, CTSB, SH3BGRL3, SNCA, BPGM, GPX1, REV1, LAMTOR5, UBR2, PTGES3, SFT2D1, SVBP, SERF2, ADIPOR1, CA1, POLL, HBB, RPL15, HNRNPK, EIF5, CCNI, SEC62, RIOK3, WNK1, ELOB, USP32, ST13, LBH, EIF3L, RPL12, EIF1, DCAF11, BLVRB, EPB42, MAP2K3, JAZF1, SLC25A37
Column: RMB2-24-e12671-s001.xlsx-TableS3-Unnamed_210

Genes (93): EIF3C, SERF2, TXN, RPL21, WIPI1, RPL39, OST4, TMEM9B, FDFT1, ARPC3, RPL36A, MYL4, CD59, UBL5, ACP1, ACTR3, SLC25A39, MYL6, TAX1BP1, CDC27, RAB5A, UQCR11, FTL, PPM1A, ELOB, HBA1, HSP90AB1, EMC3, RPL41, RIOK3, UCP2, RPS27A, RPS3, GHITM, BNIP3L, PUM1, SLC25A37, MAP2K3, FTH1, RPL13, ALAS2, PRDX2, RPS13, RPL36AL, RPL35A, SOD1, HBA2, BSG, B2M, ATG4D, UBB, WASHC2A, SNCA, GUK1, MXI1, CA1, SELENBP1, NDUFA5, C9orf78, KAT2B, EPB41, HBG2, RBX1, SLC4A1, TALDO1, FBXO7, CCNI, BPGM, GYPC, NOP53, HBM, GYPA, ERMAP, RPL13A, AHSP, HBG1, HBB, GABARAPL2, NDUFA11, WDR83OS, MKRN1, PET100, GPX1, HBD, GABARAP, YBX3, RPL31, RNF123, RPLP1, BLVRB, MORF4L1, CDKN2D, UBL7
Column: RMB2-24-e12671-s001.xlsx-TableS3-Unnamed_212

Genes (80): TRIM13, FTL, KRTAP6-1, CTLA4, ATG4D, HBM, CDKN1C, SRGAP1, HBA2, EMC3, ALAS2, MORF4L1, GYPA, RPLP1, CDKN2D, RPL21, MYL4, RPL35A, DNAJB12, BNIP3L, CCNI, PTP4A2, HBD, IGF2R, RPS3, RALGAPA2, ZNF268, ARF1, ATP6V0B, EIF3C, SNCA, RPS13, MYL6, MXI1, FTH1, MT-CO2, RABGAP1, GPX1, RPL39, HBB, CST3, HBA1, MYPN, SHC3, BLVRB, ELOB, KAT2B, MAP2K3, ZNF347, HBG1, ACP1, RPL36A, FBXO7, SOD1, SRGAP2C, GALNT11, GYPC, PSMD1, GABARAPL2, RTN4, SELENBP1, MARCHF6, SLC4A1, RPL36AL, GUK1, PUM1, TALDO1, SNX27, SAMD12, SENP3, PRRG3, AHSP, SLC25A37, GPR85, UBB, RPL41, HBG2, CA1, CDC27, LRIG2
Column: RMB2-24-e12671-s001.xlsx-TableS3-Unnamed_214

Genes (95): HAGH, DCP2, GUK1, UBA52, HERC1, TERF2IP, GYPC, SLC25A39, SNX3, RAP1GAP, HBQ1, B2M, RPLP2, ZFAND6, HEMGN, RAD23A, GLRX5, HBD, BSG, RIOK3, SNCA, SLC6A8, TANK, ATP5ME, FAU, GABARAPL2, PPP2R3C, ALAS2, MRPL53, SIAH2, IFIT1B, SKP1, DMTN, SLC2A1, BBOF1, WDR83OS, DMAC2L, WBP2, HBB, R3HDM4, RPL41, SF1, CCNI, RPL21, MKRN1, SLC25A37, FECH, BCL2L1, UBAC1, COPE, TCEA1, PFDN5, UBE2O, HBG2, CA1, HBA2, OAZ1, RPS29, FTL, BNIP3L, MCRS1, PRDX2, BLVRB, UBE2B, SLC4A1, HBG1, SERF2, HBA1, OPTN, RNF10, MYL4, CISD2, AHSP, OAZ2, GPX1, MT-CO1, PCGF5, MAP2K3, RPS10, DAZAP2, HBM, TMEM59, NAP1L4, GABARAP, YBX3, FTH1, FGFR1OP2, MYL6, UBE2D3, ATP5MF, SOD1, UBB, GYPA, MIMS2, SELENBP1
Column: RMB2-24-e12671-s001.xlsx-TableS3-Unnamed_216

Genes (85): GABARAPL2, ATP5F1E, STAT3, OAZ1, RAP1GAP, SRGAP1, MTPN, SNX27, SEC23IP, EIF1AY, SAMD12, GREM1, PRDX6, PFDN5, CTLA4, ORMDL3, MYL6, BLVRB, IGF2R, TRIM58, DPM2, PRRG3, MARCHF6, SNCA, ALAS2, SNX3, PRDX2, AHSP, LRPPRC, NEK7, GSPT1, DCUN1D1, GABARAP, MAP2K3, SENP3, MT-ATP8, GYPC, TESC, RABGAP1, MT-CO1, HBA1, ZNF347, HBE1, ZNF268, WDFY2, HBD, ATP5ME, MAN2A2, SLC25A39, RAD23A, HBA2, PCGF5, SLC16A3, HBQ1, R3HDM4, HEMGN, B2M, PSMD1, GPX1, TERF2IP, SERF2, SLC4A1, HBG2, NCOA4, PTP4A2, SPATA2, HBM, HBB, RPLP2, HBG1, PAPOLG, DYNC1H1, UBE2B, FKBP8, BNIP3L, YBX3, FTL, RNF10, KIAA0825, FAU, SLC25A37, RPS12, UBA52, UBB, SLAMF7
Column: RMB2-24-e12671-s001.xlsx-TableS3-Unnamed_218

Genes (90): PIP4K2A, MBNL3, SLC4A1, DDX49, RPS12, FTL, TENT5C, DDB1, DCUN1D1, BCL2L1, TERF2IP, TMCC2, HBM, SLC25A39, NCOA4, WNK1, CISD2, YBX3, SNX3, SLC25A37, RPL34, HNRNPK, PRDX1, GLUL, ITM2B, GUK1, PCBP1, HBA1, UBB, CDKN2D, RPL32, UBA52, HBD, RPL24, BECN1, SEC62, TRAPPC10, SELENOK, H3-3A, MPP1, ATP6V0C, RNF10, MFN2, RPL23, HBA2, ANK1, ATP5F1E, AHSP, DPM2, RPS28, BNIP3L, RPS27, WBP2, PRDX2, SLC14A1, GPX1, EPB41, RPL38, MKRN1, UROS, FBXO7, RPL8, HBB, ALAS2, USP33, RPL41, MAPK1, TPT1, SELENBP1, HBG1, STK17A, EIF1B, MT-ATP8, PFDN5, MIMS2, BPGM, MT-ATP6, CDKN2C, MYL4, LYL1, CCNDBP1, C6orf62, OAZ1, FOXO3, IL40, RPL17, RPL21, KCMF1, RPS7, UBE2H
Column: RMB2-24-e12671-s001.xlsx-TableS3-Unnamed_220

Genes (91): C2orf69, SNX3, MTMR3, RPLP2, CNPPD1, CA1, OAZ1, FTL, IFIT1B, CCNDBP1, SLC25A37, GYPB, COPA, HBA2, MIMS2, HBB, SNCA, ALAS2, TAX1BP1, GABARAPL2, UBB, SOD1, SERF2, BAG1, MT-CO1, UBA52, SAP18, RPL11, SKP1, TPT1, RPS8, BCL2L1, ADIPOR1, FKBP8, TERF2IP, MAP1LC3B, STOM, MRFAP1, SEC62, RPS28, TBCEL, C9orf78, TBC1D31, AHSP, BNIP3L, HBG2, HBG1, BSG, RO60, SELENBP1, PTP4A2, HBZ, COPS2, TESC, COX6B1, UBR4, WBP2, RPL36AL, HBA1, ATP6V0C, RNF10, TMEM86B, RAB1B, SLC25A39, SEC14L1, NCOA4, BTF3, WNK1, DERL1, TMA7, CCNI, RPL3, TCEA1, CNBP, TMBIM6, UQCRQ, CSDE1, RPS15, RPL35A, HBM, HAGH, OGT, EPB42, SLC4A1, KRT1, GUK1, UBL5, MT-CO3, RILP, MYL6, RPL21
Column: RMB2-24-e12671-s001.xlsx-TableS3-Unnamed_222

Genes (93): MIMS2, TNIP1, SCAND1, RPS28, SLC25A39, ATP5MF, MICAL2, SELENBP1, HBB, ELOB, NCOA4, NINJ2, OPA1, MARCHF8, IRF3, HBA2, GYPB, BNIP3L, MYL4, GYPE, MT-CYB, SLC25A37, ALAS2, GUK1, AHSP, HBQ1, MT-CO1, HBG2, RIOK3, MYL6, COX6B1, OST4, OAZ1, BSG, HBG1, EPB41, CA1, G3BP2, GLRX5, FRMD4A, FBXO9, NACA, OSBP2, SP100, CTSB, GSPT1, RPL7, CDKN2D, RPL21, SNX3, ATP5MG, UBE2H, CCNI, VCF1, MXI1, RPL38, RAB2B, MKRN1, SLC4A1, PCMTD1, GYPC, GYPA, UBB, MRPL54, PFDN5, RPL41, FTL, PRDX2, MT-ATP6, CCNDBP1, COX7B, GABARAPL2, BPGM, HEMGN, NDUFB7, C1D, CD59, UBA52, FGFR1OP2, SAP18, AAMP, HBM, KPNA1, HBA1, FKBP8, FTH1, RPS12, STX17, BCL2L1, ANP32B, PCGF5, MAP2K3, GMPR
Column: RMB2-24-e12671-s001.xlsx-TableS3-Unnamed_224

Paper: PMC12401139 (part 3 of 5)
